Paper: PMC10253806
Gene lists read by software from the paper's tables and supplementary files (Rummagene). Names were converted to human gene symbols, whatever the organism studied; row order is not kept.

Column: jcm-12-03783.nxml--Gene
Caption: disorders [20]. The phenotypic spectrum of the main HM genes has been summarized in **Table 4**  Phenotypic spectrum of the main HM genesCACNA1AATP1A2SCN1APRRT2SLC4A4SLC1A3SLC1A2
Genes (7): SLC4A4 SLC1A2 CACNA1A PRRT2 SLC1A3 ATP1A2 SCN1A
